Paper: PMC6095986
Source: Rummagene, which extracts columns of genes from supplementary tables. Genes are given as human symbols even where the study used another organism, and not in the table's order.

Column: Table_2.docx-0-Antibody
Caption: Supplementary Table **S2**  Click here for additional data file
Genes (9): ACTB CYP11A1 CYP17A1 HSD11B1 HSD3B1 LHCGR NR5A1 SCARB1 STAR
